Paper: PMC11336640 (part 4 of 4)
Source: Rummagene, which extracts columns of genes from supplementary tables. Genes are given as human symbols even where the study used another organism, and not in the table's order.

Column: mmc1.xlsx-Compound-target2-Unnamed_20
Genes (802): PIP5K1C, GABRA3, MAPK3, HTR6, CALCA, SGK1, PLAT, TAOK2, TYR, MARK1, MAP2K4, MIF, GSR, NTRK1, PAK4, HTR2C, TYMS, CCKBR, ALK, YWHAG, BRAF, TAOK3, DRD5, ADAM10, CCNC, BAD, KLK2, PTGS2, PSMD14, ROCK1, DGAT1, EPHA1, EP300, PTPRS, ADRA2A, NFKB1, ROCK2, ERCC5, COMT, SIRT2, FBP1, GRIN2A, HSD17B14, PSMD6, AR, CCNA2, PRKACA, TBK1, PDE1B, WEE1, ACHE, CYP3A4, CDK2, MDH2, MMP9, HTR3A, HSD11B1, SCN5A, LIPC, ABAT, GPR139, BMP1, MAPK1, GRM4, MAPKAPK5, MAP2K3, IKBKB, CA3, MBD2, CA7, HSPB1, GABRA2, STAT6, RET, CBR1, TGFBR2, PRF1, KIF11, AKR1B10, HPGD, PLEC, HDAC9, KDM5B, SLC6A3, APH1B, POLB, GRM5, CA2, GABRA1, PGK1, DRD2, PSMA4, SOAT1, SLC2A2, PSMC3, CCNB2, CHEK1, PYGL, SCN9A, TLR9, ANPEP, ACVR1, MELK, NEK2, FPR1, FGR, PIM2, ATM, OAT, MMP25, CXCR4, ABCC1, SPHK2, PIK3C2G, P2RX3, MTNR1B, NR4A1, EPHA4, PGGT1B, KAT2B, PIK3R1, MPG, PSMC4, KCNA3, DPP4, MKNK1, CCND2, NR1D1, PTAFR, MDM4, JAK2, CES1, BACE2, ITGAL, OXTR, MMP12, ERN1, CLK3, UBA2, AAK1, CYP19A1, BAZ2B, CA9, HPSE, DRD1, KDM5C, F3, CA14, MMP15, CDC25C, PIK3CG, MAST3, TACR2, KDM4B, HSP90AA1, CYP17A1, MAP3K1, PROKR1, CTSD, RPS6KA5, TNKS2, PDE4C, PTGFR, SLC16A1, RORA, IRAK4, GCK, OPRK1, DNTT, EPHB3, WDR5, GRK2, PTPN11, CYP1A2, ALOX12, VCP, TXK, DNM1, BMP4, CYP51A1, LDHA, ITK, SHH, PDE10A, CDK4, ODC1, SNCA, SLC22A6, NCOA1, HTR2B, NR1I3, ITGB3, TGM2, ALPG, DYRK2, AMY1A, ADRA1A, PTK2, FGFR1, CCR9, RAF1, PSMD3, YES1, PPARA, NAMPT, KCNK3, IGF1R, FDFT1, VEGFA, FABP5, CCR4, TBXAS1, PIK3CD, ITGB1, APP, PLA2G2A, CA5A, IL2, PRKCH, CXCR1, CHUK, KCNMA1, TTR, ESRRA, PDE2A, ERBB2, TEK, EDNRA, MCL1, PNP, CAPNS1, MMP1, EZH2, PSMC1, INSR, AGPAT2, PTGS1, AURKA, NPY1R, PSMB4, PSMA3, ALOX15, PSMD7, LTA4H, NCOR2, ADCY5, ESR2, EPHA2, ROS1, ADRA1B, IDO1, ADORA2B, PLA2G5, MMP14, CTSB, CDC7, SLC9A1, CTRC, EPHX1, IGFBP3, MET, AURKB, STAT3, ITGA4, STK10, BRD4, DSTYK, CASP7, MAP2K2, PSMB9, HDAC8, ADRB1, ADORA1, JAK1, MGLL, NOX4, EIF4A1, SLC5A4, MMP13, CDK1, KDM4C, HDAC7, PSMA7, MAP3K8, PLK1, PPIA, PARP2, EPHB2, MGAM, FGFR3, ECE1, AKT2, DUSP3, PSMB10, HCRTR2, PIM1, GRK6, CHRM1, EPHA7, ADAMTS5, CPT1A, PSMC6, GABRG2, SLC22A12, SIRT1, ALPL, PTGES, SCD, PREP, PSMC2, ABCG2, ADAM17, CTSS, PBRM1, IGFBP6, CXCR2, HTR1A, SLC5A1, HCRTR1, MAPK11, ALOX5AP, FGFR2, PDK1, IGFBP1, SCN2A, KAT2A, PLAA, PRKCQ, GCGR, QDPR, MAPK10, CDK5, PI4KB, SCARB1, DAPK2, BCL2L1, DYRK1A, NQO2, SF3B3, ME1, PIM3, F9, RPS6KA4, MPO, PTK6, CNR2, PSMA5, PDE4D, PNMT, CAMK2B, FNTB, SERPINE1, SOAT2, TOP1, SLC5A7, PSENEN, PSMD12, AVPR1A, PTPRF, S1PR1, PDPK1, EGLN1, EPHB1, PTPN6, ATP4B, GRK7, PTGER4, HNF4A, MME, GLI1, TNNC1, JAK3, FABP3, KCNH2, DAPK1, QPCT, TRPM8, CCNE2, GSTM2, EGFR, NPY5R, MMP10, ADAM33, PLA2G7, ADRM1, ADORA3, PSMB7, ADRA1D, PDE5A, RXRA, HCK, MGMT, BRPF1, CD38, HSP90B1, PDE4B, GRIA1, DRD3, AKR1A1, HSD11B2, SIRT3, PSMB1, SPHK1, PLG, CFD, NUAK1, PGR, PSMD8, IKBKE, PSMD11, PLA2G1B, TGFBR1, LCK, CTSL, MCHR1, HTT, BCL2, NCSTN, HDAC3, EEF2K, PRKCZ, PRKCI, PSMA2, PTPN1, F11, CTSV, ELANE, TNNT2, BAZ2A, MAP4K4, HTR2A, EPHB4, CALM1, CISD1, MPEG1, KDR, KCNA5, DUT, PSMB3, ESRRB, PRKCD, HTR7, CYP11B1, GABRA5, TOP2A, PRCP, MYLK, MAP3K20, FCER2, DCTPP1, DHODH, NR1H4, EZR, TKT, MAP3K9, CSK, CACNA2D1, PDE7A, CDK5R1, CSNK1G2, TYK2, TAS2R31, MAPK14, PITRM1, ABL1, EPHA8, CSNK2A1, CCND3, TGFB1, TSPO, MMP26, CA12, CCNB3, ADRB2, ITGB2, EPHA5, HDAC1, DBF4, SQLE, PTGER2, G6PD, ARG1, IGFBP4, GPBAR1, OPRD1, FABP1, GLO1, CA5B, PHKG2, CFTR, GPR35, PLAU, RORC, THRB, EPHX2, PSMB5, NAE1, F7, RPS6KB1, STS, WNT3, LNPEP, AKR1C2, TTK, SRD5A1, KLK1, PRKD1, BACE1, CSNK1D, CASR, ADORA2A, NPC1L1, ABCB1, PRKCE, PRSS1, PSMC5, KDM5A, ADAMTS4, GLI2, PIP4K2C, KDM1A, XPO1, FAAH, CNOT7, HDAC11, ADRA2B, PGF, MMP7, NR1H3, CHRNA4, FLT3, IMPDH2, IGFBP5, MDM2, CCND1, CA13, ADRA2C, CDC42BPA, WNT3A, PPARG, RPS6KA2, CYP1A1, NR1I2, PLK3, ACACB, CSNK1G1, RPS6KA3, CCNA1, PTGDR, SREBF2, MARK2, IDH1, MAOA, STK17B, ATP4A, CHRNA7, CASP6, NOS2, HDAC4, MT-ND4, PIK3CB, NOX1, ALDH2, S1PR3, SLC1A3, PTGIR, CA4, DRD4, AXL, CCR3, MMP3, PIK3CA, CDK3, SMARCA4, HDAC5, PSMB6, NOS1, SRC, HPGDS, TUBB1, ESR1, IRAK1, HSPA8, NAAA, FKBP1A, GRIN2B, CDC25A, CDC25B, SLC6A4, DYRK1B, FASN, SAE1, RELA, F10, PSMD2, AKR1B1, HDAC2, PSMB8, CAPN2, BRD3, NR3C1, CASK, PSMA6, PDE4A, LTB4R, F2, UTS2R, HDAC10, CYP1B1, CRHR1, CA6, TERT, CCNT1, NEK6, TAOK1, MAPT, CYP2C9, GRIA2, CSNK1A1, SEM1, OPRM1, ACP1, CAPN1, CCNB1, PRKCG, FLT4, CHEK2, CYP27A1, GRM1, ENPP1, HSPA5, UQCRB, TUBB3, TRPV1, CA1, STK16, KCNK9, PLK4, GSTA1, GPR84, MMP16, KISS1R, TACR1, SYK, PRKCA, BLK, RAC1, NR3C2, APH1A, DAPK3, SRD5A2, FEN1, MAP3K12, GRM2, MAP2K1, CTSK, PLCG1, AGTR1, PCNA, CPT2, RPS6KA1, AKT1, TNNI3K, AKR1C3, C5AR1, MAPK8, LYN, CDK9, PSMB2, AHR, PSMD13, PON1, ALOX5, PTPN2, GABRB3, ITGA2B, FYN, GSK3B, PDGFRA, THRA, FGFR4, RARG, PSEN1, PSMA1, DHFR, SIGMAR1, RARA, CCKAR, CSF1R, HSD17B3, CASP3, CCR1, PDE3A, AVPR2, TNF, HSP90AB1, PTGER3, PFKFB3, TRPA1, CCNE1, FNTA, PTGER1, GSK3A, PKM, PLA2G10, CES2, FPR2, LDHB, HIF1A, SLC10A2, CDK6, PRKCB, ADK, AKR1C1, TNNI3, GSTP1, SHBG, PRKG2, LRRK2, LDLR, PSMA8, AKR1C4, GABRA6, TBXA2R, XDH, HTR1B, SLC6A2, NTSR1, CLK1, LIPG, IMPDH1, NQO1, PKN1, REN, GUSB, MERTK, SMARCA2, DAO, CDK8, HSD17B1, FLT1, PARP1, NCOR1, MAPKAPK2, SLC29A1, PRKDC, MPI, PSMD1, CXCR3, MMP2, ATR, PPARD, BCHE, XIAP, CDK7, PDGFRB, HIPK4, TACR3, ALB, HDAC6, NEK1, APEX1, MAOB, PTGDR2, PSMB11, SERPINA6, PSMD4, SLC2A3, KDM4E, MMP8, SLC2A1, CTSG, PGD, EPAS1, KDM4D, ST6GAL1, EIF2AK3, FABP4, HSD17B2, MTNR1A, KIT, EPHA3, ICAM1, SLC5A2, GABRB2, ALOX15B, TNKS, P2RX7, HMGCR, PTK2B, CASP1, KDM4A, MTOR, PSEN2, CHRNB2, P2RY1, IGFBP2, CMA1, GRIN1, ESRRG, CYP11B2, BMX

Column: mmc1.xlsx-Compound-target2-MAP2K1
Genes (183): HPGDS, FLT1, MME, PDGFRB, PDE3A, TRPV1, OGT, PPARG, CHRM3, LYPLA1, CCNT1, SCN9A, DPP7, ADRA2B, OPRK1, ADRA2A, HSD17B3, CNR2, AR, HDAC2, PARP1, HSD11B1, F13A1, TNKS, TGM1, TBXAS1, PTAFR, UQCRB, HTR2B, ADORA3, CTSS, HDAC8, MAPK1, CXCR3, PIK3CA, WEE1, NR3C1, CLK4, MMP1, DRD2, SPHK1, SIGMAR1, SHBG, FGFR1, SLC6A3, ERBB2, CASP3, MMP9, BCHE, SLC6A4, HSD17B2, CHRM2, CLK1, CLK2, MMP7, RET, SFRP1, DUSP3, BTK, SLC6A13, CCR8, PLK1, CYP19A1, CHRM4, GNRHR, ACHE, MCHR1, MMP13, GSK3A, CDK2, DRD3, AURKA, KCNQ1, MIF, SYK, MDM2, MMP14, HTR2A, NEK1, APP, DCK, EPHX2, PIK3CG, ALOX15, BRAF, HRH1, CASP1, DRD4, CLK3, PDE4A, PDPK1, SPHK2, DHODH, CDK4, PGK1, PDE3B, SCN5A, CDC25B, TEK, LIPG, CHEK1, HDAC1, NPY1R, PLAU, LYPLA2, CA13, CHRM5, HSP90AA1, HDAC10, CASP6, MAPK8, CDK9, RELA, CSF1R, GRM5, CASP7, KCNH2, RAF1, YES1, PTGS1, ODC1, CNR1, EPHB4, PKN2, ABCG2, TLR9, CDC7, HTR1A, CFD, ASAH1, PRKCI, GSK3B, ADORA2B, NTRK1, SLC6A2, HDAC11, ROCK2, TGFBR1, PYGL, NAMPT, NR1H3, ALDH2, CRHR1, MDM4, CDK5, MAPKAPK2, STK33, DUT, DYRK1A, PDE10A, MMP2, CDK5R1, CALCRL, PLAA, HSD17B1, PDGFRA, CYP1A2, HCRTR1, KCNK9, TGM2, HDAC3, HRH2, POLA1, PDE4D, PRMT1, CDC25A, NR1H2, PDE4B, MTOR, PFKFB3, HDAC6, ALOX5, CTSL, SLC6A11, TRHR, ERN1, CTSV, CHRM1, PTGES, ADORA2A, HCAR2, MAPT, ADRA2C

Column: mmc1.xlsx-Compound-target2-CYP1B1
Genes (206): YWHAG, MAOA, PLA2G2A, CLK1, EIF6, CA2, ABCB1, PTPN1, PTGS1, AKR1C3, MAPT, TNKS, INSR, PIK3CG, BCL2, AKR1C1, PTGER3, EDNRA, GRM5, CA12, CCNB2, ESR2, ODC1, ALOX5, VCP, TP53, SRC, MMP13, PPARG, ALOX15, MPG, SHBG, F3, AHR, BACE1, PYGL, PTGER2, PCNA, NEK2, HIF1A, DYRK1B, GSK3B, CDK5R1, ALK, PRKCD, ABCG2, ADORA2A, DAPK1, DRD4, CD38, SIGMAR1, PRKDC, RXRA, AMY1A, GLO1, CTSB, CXCR1, KCNH2, CALM1, CYP2C9, CYP1A1, MPO, CYP1B1, PLA2G1B, NTRK2, PLA2G5, MAOB, CA5A, AKT1, ADORA3, CDK4, ALOX12, PLG, CYP3A4, PLK1, HSD17B14, CYP19A1, FFAR1, CA6, PTGER1, PGF, KIT, AVPR2, KDM4E, PFKFB3, CDK1, PRKCA, SIRT2, ST6GAL1, CAMK2B, DYRK1A, APP, IKBKB, IGF1R, CA9, NOX4, KDR, PRKCE, ESR1, FYN, MET, AURKB, FUT4, BCL2L1, PKN1, TYR, ARG1, AXL, FASN, CYP1A2, OPRM1, PLA2G10, CCNB3, CDK3, SLC22A12, CES2, PKIA, TOP1, F2, MAPK3, CA3, OPRD1, SYK, AURKA, HNF4A, ABCC1, TERT, KDM5A, AKR1A1, ESRRA, PRKACA, SERPINE1, PARP1, ADORA1, TTR, PIK3CA, PTPRS, PIK3R1, IL1B, PTGS2, BCHE, NEK6, GPR35, MCL1, CA4, KLK1, POLB, VEGFA, PDE4D, SNCA, CBR1, CDK2, HSD17B1, SLC5A2, AKR1B1, CA7, CES1, CA5B, MYC, CSNK2A1, AKR1B10, MMP2, LCK, ERN1, NQO2, CHRNA7, PTK2, CDK6, NAE1, CDK5, TNKS2, AKR1C4, CCNE1, ESRRB, AKR1C2, KLK2, XDH, NUAK1, MMP3, ST3GAL3, CCNB1, PIM1, CFTR, GRK6, HSD17B2, NOS2, CDKN1A, PIK3CB, TAS2R31, MMP9, FGFR1, MMP12, FUT7, FLT3, TACR2, EGFR, CASP3, WEE1, AR, CA1, IGFBP3, ACHE, CA14, CA13, BAX, TNF

Column: mmc1.xlsx-Compound_ranking-A
Genes (182): SCN5A, TRPS1, CCND1, CFTR, IL2, MAPK1, SHH, FGFR3, GC, DHCR7, CASP8, PLG, INSR, MMP9, PLA2G2A, ABCB1, EP300, GSR, MMP2, EIF1B, TBK1, SLC6A4, PARP1, PRKCD, SNCA, AR, MAPT, PPARG, SHBG, IGFBP1, NR3C1, MMP1, CYP17A1, DRD4, ADRB2, VCAM1, CNR1, TTR, BACE1, MPO, EGFR, FAAH, MDP1, FGFR1, LRRK2, CASP3, MAP2K1, IGF1R, ICAM1, SELE, PSMB8, CYP1A2, CYP27A1, FGFR2, BCHE, SCN9A, HMGCR, IL6ST, GSK3B, SLC25A18, SIRT1, NTRK1, TP53, RBP4, NOS2, EDNRA, CSF1R, APP, EIF2AK3, CALCA, CAPN9, CDKN1A, NR1H4, MAPK14, HTR2A, KCNH2, REN, CYP2D6, SLC6A3, CYP2C19, TGFB1, CREBBP, GUSB, PTPN11, MTOR, CYP3A4, RET, ALOX5, IGFBP3, DRD2, PIK3CA, TYR, MAPK3, ABL1, DPP4, MIF, ADAM10, KCNQ1, PLAT, ALDH2, SUCO, ERBB2, DPEP1, SMARCA2, MYC, ACE, FLT3LG, BRAF, CYP19A1, ADRB3, CAT, CXCR4, ADA, SCD, RXRA, PGR, MAPK8, PIK3R1, CYP2C9, AKT1, XDH, PSEN1, ALB, STAT3, PON1, HRAS, NR3C2, SMARCA4, RAF1, CTSD, NDRG1, C4B, DNMT3A, EZH2, HSPA5, PIK3CG, NEK1, F2, ESR2, IRAK1, PDGFRB, ACHE, VCP, SRC, TGFBR2, FGF2, AGTR1, TNF, KIT, HTT, CXCL8, PSEN2, RHOA, PYGM, MAOA, IL1B, LDLR, G6PD, ITGB1, ESR1, BCL2, AKR1A1, PTGS2, HSD11B1, CYP1B1, ABCC1, PLA2G4A, NR1H2, SERPINE1, SLC2A1, PPARA, PSMB4, JUN, NR1H3, CASR, FASN, NQO1, BAX, MT-ND4, HSPB1, F3, COMT

Column: mmc1.xlsx-network-Symbol
Genes (178): NR1H4, SUCO, AKT1, NR1H3, IGFBP3, BRAF, PLG, MAOA, HMGCR, PGR, PSMB4, PARP1, REN, ACE, CASR, MAPK1, ESR2, VCAM1, HSPB1, ACHE, JUN, PLA2G4A, BACE1, FASN, BCL2, G6PD, CYP2D6, SHH, RAF1, RXRA, ALOX5, BAX, ALDH2, IL1B, NEK1, ABL1, GUSB, MT-ND4, ABCC1, AR, PTPN11, CTSD, PDGFRB, EZH2, CASP8, CYP27A1, CYP17A1, CAT, DHCR7, DRD2, SCN5A, RET, NR3C2, HTT, GSR, ADRB2, SNCA, ADRB3, EGFR, PLA2G2A, FGF2, TRPS1, AGTR1, ADA, NR3C1, IL6ST, TGFBR2, SRC, PLAT, LDLR, EP300, PSEN1, CYP1B1, HSPA5, MIF, CALCA, SIRT1, CXCR4, HRAS, SLC6A4, PIK3R1, HTR2A, MAPK14, VCP, FGFR1, CYP19A1, KCNH2, BCHE, DRD4, ALB, MAP2K1, NR1H2, F2, LRRK2, SLC25A18, IRAK1, PPARG, PON1, CNR1, ITGB1, RBP4, TTR, AKR1A1, SHBG, NDRG1, CYP2C9, NTRK1, MMP2, CCND1, MMP1, PRKCD, ICAM1, IGFBP1, MPO, MAPT, DNMT3A, XDH, NQO1, TP53, APP, MAPK3, ERBB2, CASP3, PYGM, ADAM10, HSD11B1, TNF, KIT, COMT, PTGS2, PIK3CA, IGF1R, SERPINE1, TYR, SELE, CDKN1A, FGFR3, CYP1A2, TBK1, SCD, PSMB8, PPARA, DPP4, EDNRA, CYP2C19, MYC, CSF1R, MDP1, IL2, TGFB1, SMARCA2, KCNQ1, SMARCA4, NOS2, STAT3, PIK3CG, MMP9, PSEN2, SLC2A1, SLC6A3, INSR, FGFR2, CAPN9, CREBBP, CYP3A4, MAPK8, FAAH, GSK3B, RHOA, SCN9A, EIF2AK3, CXCL8, MTOR, CFTR, F3, ABCB1, EIF1B, ESR1

Column: mmc1.xlsx-type-Term
Genes (180): IGF1R, MAPK8, MTOR, FASN, XDH, PLG, MT-ND4, IL1B, COMT, CYP1A2, NR1H4, BCHE, STAT3, CYP27B1, MAPK1, MMP9, PLA2G4A, SNCA, PON1, CASP3, CXCL8, MAP2K1, EZH2, APP, SLC2A1, CAT, VCP, PRKCD, GUSB, TYR, PARP1, PTPN11, CYP2C9, ABL1, FGFR1, CYP3A4, G6PD, HTR2A, MAPK14, JUN, PTGS2, MIF, EIF1B, CDKN1A, HSD11B1, KCNQ1, RHOA, NEK1, SLC6A3, DRD2, ADRB2, TTR, ABCC1, NTRK1, TRPS1, SLC25A18, ESR1, SCN5A, NQO1, SERPINE1, EDNRA, ACHE, FGFR2, IGFBP1, CYP2D6, CNR1, ESR2, ALDH2, CXCR4, ACE, HRAS, CYP17A1, AKT1, SHBG, F2, PPARA, RET, LDLR, GSK3B, FGFR3, MDP1, HTT, SUCO, TNF, IRAK1, HSPB1, PIK3CG, LRRK2, PSMB8, CCND1, AKR1A1, REN, NR1H2, DPP4, BAX, TGFB1, PLAT, COL18A1, MYC, SCD, BRAF, SMARCA4, DRD4, PSEN1, MAPT, RBP4, NR3C2, IGFBP3, SIRT1, ADAM10, CYP1B1, DNMT3A, FGF2, BCL2, HSPA5, IL2, PGR, NR3C1, ADRB3, F3, MAOA, SLC6A4, TP53, ITGB1, SMARCA2, GSR, PYGM, CYP27A1, CFTR, CTSD, CALCA, SCN9A, CYP2C19, ALB, KCNH2, IL6ST, MMP2, CASR, INSR, CASP8, FAAH, ERBB2, RAF1, TGFBR2, PSMB4, EGFR, RXRA, TBK1, AR, EIF2AK3, CYP19A1, ALOX5, MAPK3, HMGCR, CSF1R, NOS2, ADA, PDGFRB, NDRG1, MMP1, ICAM1, PPARG, SRC, ABCB1, PIK3R1, VCAM1, NR1H3, PSEN2, SHH, EP300, KIT, CREBBP, DHCR7, PLA2G2A, SELE, AGTR1, CAPN9, PIK3CA, BACE1, MPO

Column: mmc1.xlsx-Top_five_core_compounds_-_targe-name; mmc1.xlsx-Top_five_core_compounds_-_targe-shared_name; mmc1.xlsx-binding_energy-AKT1
Genes (5): TNF, ALB, TP53, AKT1, IL1B
